Gene lists read by software from the paper's tables and supplementary files (Rummagene). Names were converted to human gene symbols, whatever the organism studied; row order is not kept.

Genes (14): BBS9, C5, NUCLEOLIN, SUPT20H, C7, PLAC8, C6, C12orf57, C3, TBL1XR1, C2, C9, C4A, POLR3H
Column: 11418_2023_Article_1770.nxml-Table_1-Unnamed_0

Paper: PMC10902101
